Paper: PMC8554168
Gene lists read by software from the paper's tables and supplementary files (Rummagene). Names were converted to human gene symbols, whatever the organism studied; row order is not kept.

Column: mmc3.docx-0-Gene
Caption: with standard deviation. To investigate the correlation between differentially regulated genes, (supplementary material as **Table S1**)  Table S1List of the differentially regulated genes in the PCR arrays
Genes (26): CHRD, FN1, COL1A2, GLI1, SP7, SMAD5, BMPR1A, SERPINH1, FGFR1, COL3A1, ITGA3, GDF10, VEGFB, CSF2, TGFBR2, CSF1, IGF2, COL2A1, EGFR, FGF2, COL15A1, MMP2, VDR, TWIST1, MMP9, AHSG
